Paper: PMC12729620
Gene lists read by software from the paper's tables and supplementary files (Rummagene). Names were converted to human gene symbols, whatever the organism studied; row order is not kept.

Column: biology-14-01642.nxml-Table_2-Gene
Genes (5): FDX1, GAPDH, PABPC4, SLC25A12, SLC31A1
